Paper: PMC5559934
Gene lists read by software from the paper's tables and supplementary files (Rummagene). Names were converted to human gene symbols, whatever the organism studied; row order is not kept.

Column: 5831020.f1.docx-1-Gene
Caption: Table S1 Demographic characteristics and BMD of the discovery and replication samples. Table S2 Top SNPs associated with FN-BMD in the discovery sample (P < 5 x 10-5). Table S3 Top SNPs associated with LS-BMD in the discovery sample (P < 5 x 10-5). Table S4 Proxy SNPs for the GEFOS included in the discovery sample. Figure S1 Principal component analysis calculated for all the Postmenopausal women included in the study. The colors in the legend denote the ethnic group: EUR, AFR, NAT, MOR and GUAD. Postmenopausal women of Discovery sample (MOR), PC1 and PC2 were calculated using 60, 793 AIMs. Postmenopausal women of replication sample (GUAD), PC1 and PC2 were calculated using 96 AIMs with MAF > 5% and missing call rate < 5%. Figure S2 Manhattan plots of the genome-wide association results of the discovery sample. Figure S3 Linkage Disequilibrium (LD) plots with the D' values for the SLIT3 and CCDC170 genes. Figure S4 Linkage Disequilibrium (LD) plots with the D' values for the HDAC9 and SHFM1 genes
Genes (5): C14orf132, CCDC170, COA1, MTCL2, SLIT3

Column: 5831020.f1.docx-3-Gene
Genes (34): CCDC170, CPED1, CPN1, CTNNB1, CYLD, DCDC1, DNM3, FOXL1, FUBP3, GALNT3, GPATCH1, HROB, IDUA, JAG1, LEKR1, LRP5, MARK3, MEF2C, MEPE, MIMS1, NTAN1, PKDCC, RPS6KA5, SLC25A13, SMG6, SOST, SOX6, SOX9, SPTBN1, STARD3NL, USF3, WLS, WNT16, ZBTB40
